Gene lists read by software from the paper's tables and supplementary files (Rummagene). Names were converted to human gene symbols, whatever the organism studied; row order is not kept.

Genes (18): HR, KLF1, KLF10, KLF11, KLF12, KLF13, KLF14, KLF15, KLF16, KLF17, KLF2, KLF3, KLF4, KLF5, KLF6, KLF7, KLF8, KLF9
Column: oncotarget-08-21984.nxml--Factor
Caption: for CRC. In total, 361 eligible patients were diagnosed with CRC in TCGA database (**2**)  Univariate Cox proportional hazards analysis of KLF gene expression and overall survival for patients with CRC in the TCGA cohortHRGenderAgeT categoryN stageM stageKLF1KLF2KLF3KLF4KLF5KLF6KLF7KLF8KLF9KLF10KLF11KLF12KLF13KLF14KLF15KLF16KLF17

Paper: PMC5400639
